Paper: PMC3971452
Gene lists read by software from the paper's tables and supplementary files (Rummagene). Names were converted to human gene symbols, whatever the organism studied; row order is not kept.

Column: bsr034e101.pdf-0-Table_1_RT-PCR_primers_sequences_of_DMSCs
Genes (10): ITGB1, NT5E, GAPDH, LPL, MAP2, VCAM1, THY1, CD44, CD34, ALCAM
